Paper: PMC6109081 (part 5 of 6)
Source: Rummagene, which extracts columns of genes from supplementary tables. Genes are given as human symbols even where the study used another organism, and not in the table's order.

Column: 41598_2018_30579_MOESM3_ESM.xlsx-CellularComponent-ensembl_gene_id
Caption: and the number of genes associated to them are shown in the Dataset # **3**  Dataset 3
Genes (2362): A1BG, A2ML1, ABAT, ABCA12, ABCA13, ABCA4, ABCA5, ABCA6, ABCB1, ABCC1, ABCC2, ABCC4, ABHD5, ABI3BP, ABL2, ABLIM1, ABLIM2, ABLIM3, ABTB3, ACAA1, ACADM, ACADSB, ACAN, ACKR3, ACLY, ACOT11, ACOX1, ACOX2, ACP3, ACTA1, ACTA2, ACTBL2, ACTC1, ACTG2, ACTL6A, ACTN2, ACVR1, ADA, ADAM12, ADAM8, ADAMDEC1, ADAMTS19, ADAMTS4, ADAMTS9, ADAMTSL3, ADAMTSL4, ADCY3, ADCYAP1, ADGRE2, ADGRF1, ADGRF5, ADGRV1, ADH1A, ADH1B, ADH1C, ADH4, ADH6, ADH7, ADIRF, ADK, ADORA1, ADORA2B, ADPRS, ADRA2A, ADRB2, AEBP1, AFDN, AGK, AGR2, AGRN, AHNAK, AHRR, AIF1L, AIFM2, AIM2, AIP, AIRE, AJUBA, AK1, AK2, AKAP13, AKR1A1, AKR1B10, AKR1C2, AKR1C3, ALAD, ALB, ALCAM, ALDH1A1, ALDH1A3, ALDH1L1, ALDH1L2, ALDH2, ALDH3A1, ALDH3A2, ALDH7A1, ALDH9A1, ALDOA, ALDOC, ALG1, ALG3, ALOX12, ALOX15B, ALS2CL, AMFR, AMOTL2, ANGPT2, ANGPTL1, ANGPTL2, ANGPTL7, ANK3, ANKRD1, ANKRD37, ANLN, ANO1, ANP32A, ANP32E, ANTXR1, ANXA1, ANXA11, ANXA2, ANXA3, ANXA8, ANXA9, AOC3, AOX1, AP1B1, AP1G1, AP1S2, AP2A1, AP2A2, AP2B1, APBB2, APC, APC2, APEH, APEX1, APLN, APMAP, APOA2, APOC1, APOE, APOL1, APOL6, APOLD1, APP, AQP1, AQP3, AQP5, AQP9, AR, ARF1, ARF6, ARG1, ARHGAP10, ARHGAP27, ARHGAP29, ARHGAP32, ARHGAP5, ARHGDIA, ARHGDIB, ARHGEF10L, ARHGEF18, ARID4A, ARL1, ARL4D, ARMC9, ARPC1B, ARPC4, ARSF, ARSI, ART4, ASAH1, ASAP3, ASB2, ASB9, ASH1L, ASNS, ASPA, ASPM, ASPN, ATAD2, ATF4, ATG7, ATOH8, ATP10B, ATP13A4, ATP1A1, ATP1A2, ATP1B1, ATP1B3, ATP2B2, ATP2B4, ATP6V0A4, ATP6V1C1, ATP6V1C2, ATXN7, AUNIP, AURKA, AURKB, AZGP1, B2M, B3GNT8, B4GALT1, B4GALT2, B4GALT5, BACH1, BAD, BAIAP2, BAMBI, BARX1, BARX2, BASP1, BBC3, BBOX1, BBS5, BCAS1, BCAT1, BCHE, BCL11A, BCL2, BCL2A1, BEX3, BEX4, BGN, BHMT2, BID, BIRC2, BIRC3, BIRC5, BLM, BLNK, BMP5, BMP8B, BMX, BNC1, BNIP3L, BNIPL, BOLA2B, BPIFB1, BPIFB2, BPIFC, BRCA1, BRCA2, BRIP1, BRMS1, BSG, BSPRY, BST2, BTC, BTG2, BTG3, BUB1, BUB1B, C11orf24, C19orf33, C1QBP, C1QTNF6, C1QTNF7, C1orf116, C4BPA, C7, CA1, CA13, CA3, CAB39L, CABYR, CACNA2D3, CACNB2, CACTIN, CALB1, CALML3, CALML5, CALR, CALU, CAMK1D, CAMK2G, CAMSAP2, CAND1, CAP1, CAPN1, CAPN14, CAPN6, CAPNS2, CARD14, CASP3, CASP6, CASP8, CASQ2, CAST, CAV1, CAV2, CAVIN2, CBL, CBR1, CBR3, CBS, CBX7, CCDC120, CCDC3, CCDC6, CCL11, CCL19, CCL20, CCL3, CCL3L3, CCL4, CCL8, CCN1, CCN2, CCN4, CCN5, CCNB1, CCNB2, CCND1, CCND3, CCNDBP1, CCNE1, CCNG2, CCNH, CCT4, CCT5, CCT6A, CCT7, CCT8, CD14, CD2, CD38, CD44, CD46, CD59, CDA, CDC20, CDC25A, CDC25B, CDC37, CDC42EP1, CDC42EP4, CDC45, CDC6, CDCA2, CDCA3, CDCA5, CDCA7, CDCA8, CDH1, CDH11, CDH3, CDK1, CDK13, CDK14, CDK16, CDK2, CDK2AP2, CDK4, CDK6, CDK8, CDKAL1, CDKL5, CDKN1A, CDKN2A, CDKN2B, CDKN3, CDS1, CDX2, CEACAM1, CEACAM5, CEACAM6, CEACAM7, CEBPB, CEMIP, CEMIP2, CENPA, CENPE, CENPF, CENPK, CENPN, CEP55, CERS3, CES1, CES2, CFAP251, CFH, CFL1, CGAS, CGNL1, CGRRF1, CH25H, CHD4, CHEK1, CHEK2, CHGA, CHI3L1, CHM, CHN1, CHRDL1, CHRNA1, CHSY1, CHTF18, CIBAR1, CIDEA, CILP, CIPC, CIRBP, CITED2, CKB, CKM, CKMT1B, CLC, CLCA4, CLDN1, CLDN10, CLDN3, CLDN4, CLDN5, CLEC3B, CLIC3, CLIC4, CLIP1, CLK1, CLSTN1, CLTB, CLTC, CLU, CMTM3, CNBP, CNDP2, CNFN, CNKSR3, CNN1, CNN2, CNN3, CNPY3, CNTN2, COBL, COBLL1, COL10A1, COL11A1, COL12A1, COL13A1, COL14A1, COL18A1, COL1A1, COL1A2, COL27A1, COL3A1, COL4A1, COL4A2, COL4A4, COL4A6, COL5A1, COL5A2, COL5A3, COL6A1, COL6A2, COL6A3, COL7A1, COL8A1, COLGALT1, CORO1A, COTL1, CP, CPA3, CPA4, CPEB3, CPEB4, CPED1, CPM, CPN2, CPNE3, CPNE6, CPNE8, CPPED1, CPVL, CPXM1, CPXM2, CRABP1, CRABP2, CRIP1, CRIP2, CRISP2, CRISP3, CRKL, CRLF1, CRNN, CRTAC1, CRYAB, CRYL1, CRYM, CS, CSDE1, CSE1L, CSF1, CSF2, CSF3, CSK, CSNK1A1, CSNK1E, CSRP1, CST1, CST3, CSTA, CSTB, CTDSPL, CTH, CTHRC1, CTLA4, CTNNA1, CTNNA2, CTNNA3, CTNNB1, CTNNBIP1, CTNND1, CTNND2, CTSB, CTSC, CTSD, CTSG, CTSH, CTSK, CTSL, CTSZ, CTTN, CTTNBP2, CUX1, CXCL1, CXCL10, CXCL11, CXCL12, CXCL13, CXCL14, CXCL17, CXCL2, CXCL3, CXCL5, CXCL6, CXCL8, CXCL9, CXCR2, CYB5R3, CYBRD1, CYCS, CYP1A1, CYP26A1, CYP27B1, CYP2C18, CYP2C9, CYP2E1, CYP2J2, CYP3A4, CYP3A5, CYP3A7, CYP4B1, CYP4F12, CYP4F8, CYP4X1, CYRIB, CYTL1, DAAM2, DAB2, DACT1, DACT3, DAPK1, DAPP1, DARS1, DARS2, DBNL, DBP, DCAF13, DCC, DCD, DCN, DDAH1, DDX39A, DDX60, DENND6A, DEPDC1B, DEPTOR, DES, DGKA, DGKD, DGKG, DGKH, DHCR24, DHCR7, DHRS1, DHRS9, DHX9, DIABLO, DIAPH3, DIO2, DKK3, DLC1, DLG2, DLG3, DLGAP4, DLGAP5, DMD, DMRTA1, DNAH3, DNAJA1, DNAJA3, DNAJC2, DNASE1L1, DNASE1L3, DNHD1, DNMT3B, DOCK3, DOCK9, DOK4, DPP3, DPT, DRAM1, DSG2, DSP, DST, DTL, DUOX1, DUSP1, DUSP10, DUSP22, DUSP6, DVL1, DVL3, DYNLT3, DYRK3, E2F1, E2F3, E2F5, E2F6, E2F8, EBF3, ECI1, ECM1, ECRG4, ECT2, EDA, EDN3, EDNRA, EDNRB, EEF1D, EEF1G, EEF2, EFEMP1, EFNA1, EFNA3, EFNB1, EFNB2, EFNB3, EFS, EGFL6, EGFR, EGR1, EGR2, EHD3, EIF2AK2, EIF3A, EIF3F, EIF3L, EIF4A1, EIF4B, EIF4E3, EIF4EBP2, EIF5A2, EIF5AL1, ELF3, ELK1, ELOVL6, EMILIN3, EML1, ENAH, ENC1, ENG, ENO1, ENO2, ENPP1, ENTPD1, EP300, EPB41L3, EPB41L4A, EPB41L4B, EPC1, EPCAM, EPGN, EPHA10, EPHA2, EPHB1, EPHX1, EPHX2, EPHX3, EPN3, EPPK1, EPS8L1, EPS8L2, ERBB2, ERBB3, ERCC2, EREG, ERO1A, ESM1, ESPL1, ETFA, ETHE1, EVA1A, EVPL, EYA2, EZR, F10, F13A1, F2R, F2RL1, F2RL2, FA2H, FABP3, FADD, FADS1, FADS2, FAH, FAM13A, FAM20A, FAM3B, FAM3C, FAM3D, FANCA, FANCE, FANCG, FANCI, FAP, FARP1, FAS, FASN, FAT1, FBLIM1, FBLN1, FBLN2, FBN2, FBXL16, FBXL19, FBXO3, FBXO30, FBXO5, FBXW7, FCER1A, FCGR2A, FCGR3A, FCGR3B, FCHO2, FDPS, FEN1, FER, FETUB, FGF12, FGF14, FGF18, FGFR1, FGFR2, FGFR3, FGR, FHIT, FHL1, FHL2, FHOD1, FIGNL1, FJX1, FKBP10, FKBP11, FKBP1A, FKBP7, FLACC1, FLG, FLI1, FLNA, FLNB, FLNC, FLT1, FLT3, FMNL2, FMO2, FN1, FNBP1, FNDC1, FNDC4, FOS, FOSB, FOSL1, FOXO1, FOXP1, FRMD4B, FRS2, FSCN1, FST, FSTL1, FTH1, FTL, FUT2, FUT3, FUT6, FXR1, FXYD1, FYCO1, FYN, FZD6, FZD9, G3BP1, G6PD, GAB2, GABRB2, GADD45A, GADD45B, GADD45G, GAL, GALNT16, GANAB, GAPDH, GATA4, GATA5, GATM, GBP1, GBP5, GBP6, GCHFR, GCLC, GCLM, GCNT3, GDA, GDF10, GDF15, GDI2, GDPD3, GEM, GEMIN2, GEMIN6, GFAP, GGA1, GGH, GGT6, GINM1, GINS1, GIPC1, GIT1, GLI1, GLIPR1, GLOD4, GLS, GLTP, GMDS, GMNN, GMPS, GNA12, GNAO1, GNAQ, GNAZ, GNE, GNG12, GNG4, GNG7, GNPDA1, GNPDA2, GNPNAT1, GNRHR, GOLM1, GOLPH3, GOLPH3L, GOLT1B, GOT1, GOT2, GPAT3, GPC1, GPC5, GPC6, GPD1L, GPER1, GPIHBP1, GPNMB, GPR39, GPSM1, GPX3, GPX7, GPX8, GRB10, GRB2, GRB7, GREM2, GRHL1, GRIN2A, GRIN2B, GRK4, GRM7, GRP, GSDME, GSK3B, GSN, GSR, GSS, GSTM1, GSTM2, GSTM3, GSTM5, GSTO1, GSTP1, GSTT2B, GTF2H3, GTSE1, GUCY1A1, GULP1, GYS2, GZMB, H1-1, H1-5, H2AC13, H2AC20, H2AC21, H2AJ, H2AX, H2AZ1, H2AZ2, H2BC13, H2BC14, H2BC17, H2BC21, H2BC8, H3-3A, H4C1, H4C11, H4C12, H4C9, HACD3, HAP1, HARS1, HAS3, HAT1, HAVCR2, HAX1, HBA2, HBB, HBD, HBE1, HBEGF, HCK, HDAC5, HDAC9, HDGF, HDHD2, HEBP2, HELLS, HEMGN, HERC6, HES1, HES4, HEXB, HEY1, HEYL, HIF1A, HIGD1A, HIPK2, HK1, HK2, HLA-DRA, HLCS, HLTF, HMGB2, HMGB3, HMGCS1, HMMR, HNRNPA1, HNRNPA1L2, HNRNPA2B1, HNRNPA3, HNRNPAB, HNRNPC, HNRNPF, HNRNPH1, HNRNPH2, HNRNPK, HNRNPM, HNRNPU, HOMER1, HOMER3, HOPX, HOXA9, HOXB2, HOXD10, HPGD, HPRT1, HPSE, HSD11B1, HSP90AA1, HSP90AB1, HSP90B1, HSPA1L, HSPA4, HSPA5, HSPA6, HSPA9, HSPB2, HSPB3, HSPB7, HSPB8, HSPD1, HSPE1, HSPH1, HTR2A, HTRA1, HTRA3, ICAM1, ICAM3, ICAM4, ID1, ID2, ID4, IDH1, IDO1, IFI16, IFI30, IFI44, IFI44L, IFIT2, IFIT3, IFNE, IFNG, IGDCC4, IGF2, IGF2BP2, IGFBP2, IGFBP3, IGFBP6, IGFBP7, IGFL1, IGFL2, IGHMBP2, IKBIP, IKZF2, IL11, IL13, IL17D, IL17RC, IL18, IL18BP, IL1A, IL1B, IL1R2, IL1RN, IL2, IL22, IL24, IL26, IL2RA, IL32, IL33, IL34, IL36A, IL36G, IL4I1, IL6, IL7R, ILF3, INF2, INHBA, INPP1, INPP5A, INSIG2, IPO4, IPO5, IQGAP1, IQGAP2, IRAG1, IRAK1, IRS1, ISG15, ISL1, ISOC1, ITCH, ITGA11, ITGA3, ITGA6, ITGA7, ITGA8, ITGAV, ITGAX, ITGB1, ITGB1BP1, ITGB4, ITPKA, ITPKC, ITPR2, ITPR3, ITPRID2, ITSN2, IVL, IVNS1ABP, JAG2, JAK2, JCHAIN, JOSD2, JPH2, JUND, KALRN, KANK1, KANK2, KAT2B, KATNAL2, KAZN, KCNB1, KCNH1, KCNH2, KCNK2, KCNMA1, KCNN2, KCTD12, KDELR3, KIF11, KIF13B, KIF14, KIF18A, KIF1C, KIF20A, KIF23, KIF2C, KIF3C, KIF4A, KIFC1, KLF4, KLF5, KLF8, KLHDC8B, KLHL7, KLK10, KLK11, KLK12, KLK13, KLK6, KNL1, KNSTRN, KNTC1, KPNA2, KPNB1, KRT1, KRT10, KRT13, KRT14, KRT15, KRT16, KRT17, KRT19, KRT2, KRT24, KRT31, KRT32, KRT34, KRT4, KRT6A, KRT6B, KRT7, KRT71, KRT77, KRT78, KRT8, KRT9, KRTAP19-1, KRTAP8-1, KYNU, LAMA1, LAMA3, LAMA5, LAMB1, LAMB3, LAMB4, LAMC2, LAMP3, LAP3, LBH, LBP, LCE2A, LCN2, LCP1, LCP2, LDB3, LDHAL6B, LDHB, LEF1, LEPR, LGALS1, LGALS3, LGALS3BP, LGALS7B, LGI1, LGMN, LHCGR, LIFR, LIMS2, LIPG, LIPH, LLGL2, LMNB1, LMO7, LMOD1, LNX1, LOX, LOXL2, LPAR6, LPIN1, LPP, LRFN4, LRG1, LRP5, LRP8, LRR1, LRRC15, LRRC8D, LRRK2, LSS, LTA4H, LTBP1, LTBP2, LTBP4, LTBR, LTF, LUM, LY9, LY96, LYN, LYNX1, LYPD1, LYPD2, LYPD3, LYVE1, LYZ, LZTS1, MAB21L2, MACC1, MACROH2A1, MAD2L1, MAD2L2, MAGEA1, MAGED1, MAL, MALT1, MAMDC2, MAML3, MAOB, MAP2K4, MAP3K11, MAP3K20, MAP3K21, MAP3K4, MAP3K9, MAPK1, MAPK10, MAPK13, MAPK14, MAPK3, MAPK7, MAPK8, MAPK8IP2, MAPKAPK3, MAPRE1, MARCKSL1, MAT2B, MATN2, MB, MBD2, MBLAC2, MBP, MCAM, MCF2L, MCM2, MCM4, MCM5, MCM7, MCPH1, MDK, MDM2, MDM4, ME1, MECOM, MED15, MEDAG, MELK, MELTF, MEST, MET, METAP2, MEX3A, MEX3B, MFAP2, MFAP4, MGLL, MGMT, MGST2, MID1, MIF, MINDY1, MISP, MKNK2, MLF1, MLLT11, MMP1, MMP10, MMP12, MMP13, MMP14, MMP16, MMP19, MMP2, MMP3, MMP7, MMP9, MMRN1, MOS, MPG, MPZL2, MRE11, MREG, MRPL18, MSH2, MSN, MSRA, MT1M, MT1X, MT3, MTERF4, MTHFD2, MTHFR, MTPN, MTUS1, MUC1, MUC15, MUCL1, MUTYH, MVK, MX1, MXD1, MXI1, MXRA5, MXRA8, MYCN, MYD88, MYDGF, MYH11, MYH13, MYH3, MYH4, MYH6, MYH7, MYH9, MYL1, MYL3, MYL5, MYL6B, MYL9, MYLK, MYO10, MYO18A, MYO1A, MYO1B, MYO5A, MYO5B, MYO5C, MYO6, MYOC, MYOCD, MYOM1, MYRIP, NAA25, NACA, NADSYN1, NAGK, NAIP, NAMPT, NAP1L1, NAPRT, NASP, NAXE, NBEA, NBEAL2, NBPF11, NCAM1, NCAPG, NCAPH, NCBP2, NCF2, NCOA3, NCOR1, NDC80, NDFIP2, NDRG2, NDUFV1, NEBL, NECTIN4, NEDD9, NEFL, NEK2, NELL2, NEO1, NET1, NETO1, NEXN, NF2, NFAT5, NFATC1, NFATC4, NFE2L3, NFKBIE, NHERF1, NHP2, NIBAN1, NIBAN2, NID1, NID2, NLGN1, NLGN4X, NLRC3, NLRP1, NMB, NMBR, NME2, NMI, NMRK1, NMT1, NMU, NNMT, NOCT, NOLC1, NOP53, NOP58, NOS1, NOSTRIN, NOTCH2, NOX4, NPAS2, NPEPPS, NPHP4, NPM1, NPPC, NPY, NR3C1, NR3C2, NR4A3, NREP, NRG1, NRG2, NRP2, NRXN3, NT5C2, NTF3, NTN1, NTN4, NTRK2, NUAK1, NUCB2, NUCLEOLIN, NUDCD1, NUDT1, NUF2, NUP107, NUSAP1, NXPH4, OASL, OBSCN, OCA2, ODC1, OGN, OIP5, OLFML1, OLFML2B, OSBPL2, OSM, OSTF1, OTOP1, OTUB1, OXTR, P3H1, P4HA1, P4HA2, P4HA3, P4HB, PABPC1L, PABPC4, PACRG, PACS1, PAFAH1B2, PAICS, PAK1, PAMR1, PANX1, PAOX, PAPPA, PARD3, PARK7, PARP14, PARVA, PAX3, PAX8, PAX9, PCBP1, PCCA, PCDH1, PCDH10, PCLAF, PCMT1, PCNA, PCOLCE, PCP4, PCSK9, PCTP, PDCD4, PDCD6IP, PDE2A, PDE4D, PDE5A, PDGFA, PDGFRA, PDGFRB, PDGFRL, PDIA3, PDIA4, PDIA5, PDIA6, PDLIM2, PDLIM5, PDPN, PDS5A, PDXK, PDZD2, PDZRN3, PEBP1, PELI1, PER1, PER2, PER3, PF4, PFDN2, PFDN4, PFKFB4, PFKM, PFN2, PGA5, PGAM1, PGD, PGF, PGK1, PGLS, PGLYRP2, PGM2, PGM2L1, PGM5, PGRMC1, PHACTR4, PHETA1, PHF23, PHLDA1, PHLDB2, PI16, PI3, PID1, PIGR, PIGS, PIK3C2B, PIK3C2G, PIK3C3, PIK3R1, PIM1, PIM2, PIMREG, PINK1, PITX1, PIWIL2, PKM, PKMYT1, PKP2, PKP3, PLA2G1B, PLA2G2A, PLA2G4B, PLA2G5, PLA2G7, PLAC1, PLAC8, PLAGL1, PLAU, PLAUR, PLBD1, PLCB1, PLCB2, PLCB4, PLCD1, PLCD4, PLCE1, PLCL2, PLD1, PLD2, PLEC, PLEK, PLEKHA7, PLEKHF1, PLIN3, PLIN4, PLK1, PLK2, PLN, PLOD1, PLOD2, PLP1, PLS3, PLXNA1, PLXNB1, PMEPA1, PMM1, PMS2, PNP, PNPLA7, PNPT1, POGLUT2, POLB, POLN, POLQ, POLR1D, POLR1G, POLR2H, PORCN, POSTN, POTEE, PPBP, PPFIA1, PPFIBP2, PPIB, PPIL1, PPIP5K1, PPL, PPM1A, PPP1CB, PPP1R12B, PPP1R13L, PPP1R14A, PPP1R14C, PPP1R1A, PPP1R3C, PPP2CA, PPP2CB, PPP2R2A, PPP2R2B, PPP2R2C, PPP3CC, PPP6R3, PRC1, PRDM1, PRDM16, PRDX1, PRDX2, PRDX3, PRDX6, PRELP, PRKAR1A, PRKAR2A, PRKAR2B, PRKCA, PRKCD, PRKCE, PRKCI, PRKCSH, PRKCZ, PRKD2, PRKDC, PRNP, PROCR, PROM2, PRPF19, PRR4, PRSS2, PRSS23, PRSS27, PRSS3, PSAP, PSAT1, PSCA, PSD3, PSMA1, PSMA3, PSMA4, PSMA6, PSMA7, PSMB1, PSMB10, PSMB2, PSMB3, PSMB4, PSMB5, PSMD6, PSME1, PSME2, PTAFR, PTCD3, PTGDS, PTGIS, PTGR1, PTGS1, PTGS2, PTHLH, PTK6, PTK7, PTN, PTPN2, PTPN3, PTPRC, PTPRE, PTPRH, PTPRO, PTPRZ1, PTRH2, PTTG1, PTX3, PXDN, PYCARD, PYGB, PYGL, PYGM, PYM1, QSOX1, RAB10, RAB11A, RAB11B, RAB11FIP1, RAB14, RAB15, RAB18, RAB23, RAB25, RAB27A, RAB27B, RAB2A, RAB31, RAB32, RAB3D, RAB3IP, RAB40C, RAB5A, RAB5B, RAB7A, RAB9A, RAC1, RAC2, RACGAP1, RAD51, RAD51AP1, RAD52, RAD54B, RAD54L, RAD9A, RAET1E, RAF1, RAI14, RALB, RALGPS1, RANBP1, RANBP9, RAP1A, RAP2A, RAP2C, RAPGEF3, RARB, RASA3, RASAL1, RASGRP1, RASGRP2, RASSF1, RASSF3, RASSF5, RB1, RBBP8, RBL1, RBL2, RBM28, RBM8A, RBP1, RBP7, RBPMS, RCAN2, RCAN3, RCN3, RECK, RECQL5, RELB, REPS2, RERG, REXO2, RFC3, RFC5, RFFL, RGMA, RGN, RGS1, RGS11, RGS14, RGS16, RGS19, RGS3, RGS4, RGS5, RHCG, RHEB, RHOA, RHOD, RHOU, RHOV, RIGI, RIOK3, RIOX2, RIPK4, RIT1, RMND5A, RMND5B, RNASE7, RNASEH2A, RND3, RNF125, RNF4, RO60, ROBO2, ROCK2, ROR1, RPA1, RPL13, RPL14, RPL15, RPL17, RPL27A, RPL29, RPL32, RPL7A, RPLP0, RPLP1, RPN2, RPS13, RPS16, RPS2, RPS20, RPS23, RPS3, RPS4X, RPS6, RPS7, RPSA, RRAGD, RRAS, RRM2, RSAD2, RSPO1, RSRC1, RTN4R, RUFY2, RUNX1, RUNX2, RUNX3, RXRA, RXRG, S100A10, S100A11, S100A14, S100A16, S100A3, S100A7, S100A7A, S100A8, S100A9, S100B, S100P, SALL4, SAMD4A, SAMD9, SAMSN1, SAP18, SAR1B, SASH1, SAXO6, SBSN, SBSPON, SCAPER, SCARA5, SCCPDH, SCEL, SCG5, SCGB3A1, SCIN, SCN10A, SCNN1A, SCNN1B, SDC1, SDC4, SDCBP2, SDR16C5, SDS, SEC16A, SEC16B, SEC23A, SEC61G, SELENBP1, SELENOP, SEM1, SEMA3C, SEMA5A, SEPTIN5, SERP2, SERPINA12, SERPINB1, SERPINB11, SERPINB13, SERPINB2, SERPINB3, SERPINB4, SERPINB6, SERPINC1, SERPINE1, SERPINH1, SESN3, SET, SEZ6L2, SFN, SFPQ, SFRP1, SFRP2, SFRP4, SFT2D2, SGCA, SGCD, SGO2, SH2B3, SH2D1B, SH2D4A, SH3BGR, SH3BGRL2, SH3BP4, SH3D19, SH3GL3, SH3GLB2, SHANK2, SHBG, SHC1, SHISA2, SHMT1, SHMT2, SHROOM3, SIX1, SIX4, SIX5, SKA3, SKAP2, SKIL, SKP2, SLA, SLC10A2, SLC12A1, SLC12A4, SLC16A1, SLC16A14, SLC19A1, SLC1A2, SLC1A3, SLC1A4, SLC1A5, SLC22A17, SLC22A4, SLC23A1, SLC25A17, SLC25A4, SLC27A6, SLC29A2, SLC2A1, SLC2A3, SLC2A4, SLC30A4, SLC30A7, SLC33A1, SLC34A3, SLC37A1, SLC39A14, SLC39A5, SLC39A6, SLC3A2, SLC44A2, SLC52A3, SLC5A1, SLC6A1, SLC6A4, SLC7A2, SLC9A9, SLFN11, SLK, SLMAP, SLPI, SLURP1, SMAD1, SMAD4, SMAD5, SMAGP, SMARCA2, SMARCA4, SMC1A, SMC2, SMG6, SMIM14, SMOC2, SMS, SMTN, SMUG1, SMYD3, SNAI1, SNAI2, SNAPIN, SNRPB, SNRPD1, SNRPD3, SNRPE, SNRPN, SNTA1, SNX10, SNX13, SNX3, SNX31, SNX5, SNX9, SOAT1, SOCS1, SOCS2, SOCS3, SOCS5, SOD1, SOD3, SORBS1, SORBS2, SORT1, SOST, SOX11, SOX4, SOX6, SOX8, SPACA9, SPAG16, SPAG17, SPAG5, SPARC, SPARCL1, SPATA18, SPATA32, SPDL1, SPEN, SPHK1, SPINK5, SPINK7, SPINK8, SPINT1, SPNS2, SPP1, SPR, SPRR1A, SPRR2B, SPRR2D, SPRR3, SPTAN1, SPTBN1, SPTSSA, SRGN, SRPX, SRSF1, SSB, SSC5D, SSH3, SST, ST14, ST3GAL4, ST6GAL1, ST6GALNAC6, STAP2, STAT1, STAT3, STAT5B, STC2, STEAP3, STIL, STK17B, STK24, STK3, STK39, STK40, STMN1, STN1, STOML2, STON1, STRADB, STRBP, STT3B, STX1A, SUB1, SUGT1, SULF1, SULF2, SULT2B1, SUMF1, SUSD4, SVIL, SYBU, SYN2, SYNCRIP, SYNDIG1, SYNGR1, SYNM, SYNPO2, SYNPO2L, SYT8, SYTL1, TAC4, TACC2, TAF15, TAF9, TAFA5, TAGLN, TAGLN2, TAP1, TBC1D17, TBL1XR1, TBXAS1, TCF3, TCIM, TCOF1, TCP1, TDG, TDO2, TEC, TECR, TENM2, TEP1, TESK2, TF, TFAP2A, TFAP2C, TFF2, TFG, TFRC, TGFB1, TGFBI, TGFBR2, TGFBR3, TGM1, TGM2, TGM3, TGM5, TGS1, THBS1, THBS2, THSD4, THY1, TIAM1, TICAM1, TIMP1, TIMP2, TIPIN, TJP2, TK1, TKT, TLR2, TLR3, TLR4, TM7SF2, TMBIM1, TMEFF2, TMEM100, TMEM132A, TMEM184A, TMEM79, TMEM97, TMOD1, TMOD2, TMOD3, TMPO, TMPRSS11A, TMPRSS11B, TMPRSS11D, TMPRSS11E, TMPRSS2, TMSB10, TMSB15A, TMT1A, TNC, TNFAIP3, TNFAIP6, TNFRSF10B, TNFRSF12A, TNFRSF13B, TNFRSF18, TNFRSF6B, TNFSF10, TNFSF11, TNFSF18, TNFSF4, TNIK, TNNI1, TNNI2, TNNT2, TNR, TNS1, TNS4, TOLLIP, TOM1L2, TOP2A, TOPBP1, TP53, TP53I3, TP53INP2, TP63, TP73, TPD52L1, TPM1, TPM2, TPM3, TPRG1, TPRG1L, TPSAB1, TPSB2, TPSD1, TPT1, TPX2, TRAF5, TRAIP, TRAP1, TRAPPC1, TREM1, TREM2, TRIM13, TRIM16, TRIM2, TRIM29, TRIM38, TRIM6, TRIM63, TRIM7, TRIO, TRIOBP, TRIP10, TROAP, TRPC4, TRPM6, TSC1, TSC22D4, TSHB, TSNAXIP1, TSPAN6, TSPO, TST, TTK, TTLL5, TTLL9, TTYH3, TUBA1C, TUBB3, TUBB4A, TUBB4B, TUBB6, TUFM, TUSC3, TXNDC16, TXNDC17, TXNDC5, TXNIP, TXNL1, TXNRD1, TYMP, TYMS, UACA, UBE2C, UBE2G1, UBE2S, UBE2T, UBL3, UCHL1, UCK2, UGT1A6, UGT1A8, ULK3, UNC13B, UNC5CL, UPK1A, USP18, USP6NL, VASN, VAT1, VAV2, VAV3, VCAN, VCL, VCP, VDAC1, VDAC2, VEGFA, VEGFD, VEZF1, VIT, VMA21, VMO1, VMP1, VPS25, VPS26A, VPS37B, VPS4B, VPS53, VRK1, VWA1, WAPL, WARS1, WASF2, WASF3, WASL, WDHD1, WDR26, WDR72, WIF1, WIPF1, WNK1, WNK4, WNT2, WNT4, WNT5A, WNT5B, WNT7A, WRN, WT1, WWC1, WWOX, XAF1, XBP1, XPC, XPR1, XRCC1, XRCC5, XRCC6, YAP1, YBX1, YES1, YOD1, YWHAB, YWHAG, YWHAH, YWHAZ, YY1, ZAP70, ZBTB16, ZBTB17, ZBTB49, ZC3H12A, ZC3HAV1L, ZDHHC11, ZDHHC13, ZFAND2B, ZG16B, ZNF185, ZNF33A, ZNF365, ZNF382, ZNF395, ZNF500, ZNF750, ZNF91, ZNRF1, ZWINT
